Paper: PMC11545761
Gene lists read by software from the paper's tables and supplementary files (Rummagene). Names were converted to human gene symbols, whatever the organism studied; row order is not kept.

Column: foods-13-03370.nxml-Table_1-AdjacentGene
Genes (7): EMP1, LSAMP, PARP1, RAD51B, SCAF11, SHISA6, SUGP1
